Paper: PMC10352653
Gene lists read by software from the paper's tables and supplementary files (Rummagene). Names were converted to human gene symbols, whatever the organism studied; row order is not kept.

Column: fonc-13-1179937.pdf-2-Unnamed_0
Genes (8): CASP8, PLAUR, BNIP3L, MMP9, TP53BP2, SOD2, TP63, BCL2L11

Column: DataSheet_1.docx-0-Gene; DataSheet_1.docx-1-Gene
Caption: initial screening using the chi-square test or Fisher’s exact test (P > 0.05) ( **Supplementary Table 1**)  Click here for additional data file
Genes (5): TP53BP2, SOD2, BCL2L11, PLAUR, TP63
